Paper: PMC6892891
Gene lists read by software from the paper's tables and supplementary files (Rummagene). Names were converted to human gene symbols, whatever the organism studied; row order is not kept.

Column: 41598_2019_Article_54776.nxml--Analyte_pg_mL
Caption: in Fontan patients with AVM (n = 4), Fontan patients without AVM (n = **2**)  Differences in analyte concentrations (pg/mL) between Fontan and ASD patientsAng-2BMP9CD44E-SelectinEGFEndostatinFABP4FGF23Gas6ICAM1MCP-1MMP1MMP13MMP3MMP7MMP9Tenascin CTIMP1Thrombospondin-2vWF
Genes (13): MMP3, ICAM1, FGF23, FABP4, CD44, MMP7, CCL2, MMP1, EGF, MMP9, TIMP1, MMP13, GDF2
